Paper: PMC10265632
Gene lists read by software from the paper's tables and supplementary files (Rummagene). Names were converted to human gene symbols, whatever the organism studied; row order is not kept.

Column: fmicb-14-1130226.nxml--Group; fmicb-14-1130226.pdf-1-Group
Caption: The prevalence of HPV infection in each age group was calculated, as shown in **Table 1**  The prevalence of HPV among women in different age groupsG1G2G3G4G5G6
Genes (5): BAG6 C6orf47 CLIC1 GPANK1 PRB3
